Paper: PMC4214198
Gene lists read by software from the paper's tables and supplementary files (Rummagene). Names were converted to human gene symbols, whatever the organism studied; row order is not kept.

Column: fendo-05-00187.nxml--Gene_symbol
Caption: Tables 7 and **8**  Random forest results femalesHSD3B2SRD5A2CYP1BHSD17B8ESR1CYP19A1HSD17B2SHBGSULT2A1TSPOSTSHSD3B1CYP1B1ALBCYP3A5PORESR2
Genes (39): TSPO CYP21A2 CYP11A1 CYP17A1 HSD3B2 GNRH1 GNRHR CYP3A4 CYP1B1 REEP3 LHCGR HSD17B2 CYP3A7 HSD17B3 SRD5A2 POR CYP3A43 HSD17B6 ESR1 STS CYP7A1 SRD5A1 HSD3B1 HSD17B8 CGA HSD17B1 STAR ESR2 LHB CYP11B1 CYP3A5 CYP19A1 SHBG ALB DHCR7 SRD5A3 HSD17B7 SULT2A1 AR

Column: fendo-05-00187.nxml--Index_gene
Caption: Tables 7 and **8**  Random forest results femalesHSD3B2SRD5A2CYP1BHSD17B8ESR1CYP19A1HSD17B2SHBGSULT2A1TSPOSTSHSD3B1CYP1B1ALBCYP3A5PORESR2
Genes (16): HSD3B1 SRD5A2 SULT2A1 SHBG ALB CYP3A5 POR STS HSD3B2 CYP1B1 CYP19A1 HSD17B8 HSD17B2 TSPO ESR1 ESR2
